Paper: PMC2664700
Gene lists read by software from the paper's tables and supplementary files (Rummagene). Names were converted to human gene symbols, whatever the organism studied; row order is not kept.

Column: cin-07-29.nxml--Antibody
Caption: those with available antibodies with previous western blotting or immunohistochemical validation in the literature. **Table 1**  Primary antibody details. *denotes those variables selected for analysis with the training cohortACADSBAGR2BCL2BNIP3CA12*CAV1*CD24CDH3*COX6C*CTSDEEF1DESR1*GATA3*GGHGLULGRB7GSTP1*HER2HSP27IGFBP2IGFBP4*IGFBP5*IRAK1JUPKRT7KRT8KRT18KRT19MUC1MYC*NAT1*PCNT1PFKRNF110SERPINA3SLC7A5SLC9A3R1TFF1TFF3THBS1TIMP3*XBP1*
Genes (26): AGR2 ERBB2 ACADSB BNIP3 MUC1 TFF1 CD24 GLUL THBS1 IGFBP2 SLC7A5 EEF1D CTSD JUP PCGF2 TFF3 KRT7 SERPINA3 GGH KRT19 KRT18 NHERF1 IRAK1 KRT8 BCL2 GRB7
